Paper: PMC7584447
Gene lists read by software from the paper's tables and supplementary files (Rummagene). Names were converted to human gene symbols, whatever the organism studied; row order is not kept.

Column: NIHMS1619745-supplement-1619745_Source_Data_Fig2.xlsx-2e-Unnamed_2
Genes (9): CD40LG, CSF2, HGF, IGF2, IL33, IL4, IL6, TGFB1, TNFSF11
